Paper: PMC5574976
Gene lists read by software from the paper's tables and supplementary files (Rummagene). Names were converted to human gene symbols, whatever the organism studied; row order is not kept.

Column: 41598_2017_10432_MOESM2_ESM.xlsx-Supp_Table_2-Gene_Symbol
Caption: A comprehensive view of the germline variation associated with cancer risk**1**  Supplementary Tables 2–11
Genes (1315): ABCA1, ABCA3, ABCB1, ABCC2, ABCC3, ABCC4, ABL1, ABL2, ACAP1, ACVR1B, ACVR2A, ADA, ADAM17, ADAM29, ADAM33, ADAMTS18, ADAMTS20, ADAMTSL3, ADCY1, ADCY9, ADGRA2, ADGRB1, ADGRB2, ADGRB3, ADGRL1, ADGRL2, ADGRL3, ADH7, ADHFE1, ADORA2A, ADORA2B, ADRA1A, ADRB3, AFF4, AKAP6, AKAP9, AKT1, AKT1S1, AKT2, AKT3, ALK, ALOX12B, ALOX15, ALPK2, ALPK3, ALS2, AMER1, ANAPC5, ANO1, APAF1, APBB1IP, APC, APC2, APEX1, APOB, AR, ARAF, ARAP3, AREG, ARFRP1, ARHGAP26, ARHGAP29, ARHGAP6, ARHGEF11, ARHGEF12, ARID1A, ARID3A, ARNT, ARRB1, ASXL1, ATG10, ATG12, ATG16L1, ATG16L2, ATG2B, ATG4D, ATG5, ATG9B, ATM, ATOH1, ATP8B1, ATR, ATRX, AURKA, AURKB, AURKC, AXIN1, AXIN2, AXL, AZI2, BAD, BAK1, BAP1, BARD1, BAX, BAZ1A, BBC3, BCAT1, BCL10, BCL11A, BCL2, BCL2A1, BCL2L1, BCL2L11, BCL2L14, BCL2L15, BCL2L2, BCL3, BCL6, BCL9, BCL9L, BCORL1, BCR, BECN1, BID, BIK, BIRC2, BIRC3, BIRC5, BIRC6, BIRC7, BLM, BLTP3B, BMF, BMI1, BMP2, BMP4, BMPR1A, BMPR1B, BMPR2, BMX, BNIP3, BOK, BPTF, BRAF, BRCA1, BRCA2, BRD2, BRD3, BRIP1, BTG2, BTK, BTRC, BUB1, CA12, CA9, CABLES1, CAD, CALCR, CALCRL, CARD11, CASK, CASP2, CASP8, CASP9, CAV1, CBFA2T3, CBL, CBLB, CBLC, CBX4, CBX7, CBX8, CCDC63, CCDC82, CCKAR, CCKBR, CCL18, CCL2, CCL8, CCNA1, CCNA2, CCND1, CCND2, CCND3, CCNDBP1, CCNE1, CCNE2, CCNP, CCR3, CCR5, CD14, CD22, CD248, CD33, CD34, CD4, CD44, CD79A, CD79B, CD8A, CDC25A, CDC25B, CDC25C, CDC42, CDC42BPA, CDC42BPB, CDC6, CDC7, CDC73, CDH1, CDH11, CDH2, CDH20, CDH5, CDK1, CDK12, CDK19, CDK2, CDK4, CDK5, CDK6, CDK7, CDK8, CDK9, CDKL2, CDKN1A, CDKN1B, CDKN1C, CDKN2A, CDKN2B, CDKN2C, CDKN2D, CDKN3, CDS1, CEBPA, CELSR1, CELSR2, CENPF, CES3, CFAP47, CFAP54, CHD5, CHD8, CHEK1, CHEK2, CHIC2, CHKA, CHKB, CHRNA3, CHRNA5, CHRNB4, CHUK, CIC, CILK1, CLSPN, CLTC, CLU, CMAS, CNTN1, CNTRL, COL11A1, COL14A1, COL1A1, COL7A1, CREBBP, CRHR1, CRKL, CRLF2, CSF1R, CSK, CSMD3, CSNK1G2, CTDP1, CTNNA1, CTNNB1, CTNND2, CTSH, CUBN, CX3CR1, CXCR4, CYB5D2, CYLD, CYP1B1, CYP2C19, CYP2C8, CYP2D6, CYP3A4, CYP3A5, DAB2, DAXX, DBF4, DBF4B, DBN1, DCC, DCLK3, DCLRE1C, DDB1, DDB2, DDIT3, DDR1, DDR2, DDX1, DDX10, DDX11, DGKA, DGKB, DGKG, DGKZ, DIP2C, DIS3, DKK1, DLC1, DLG1, DLL1, DLL3, DLL4, DNAH8, DNAJC24, DNMT1, DNMT3A, DNMT3B, DNTT, DOK1, DOT1L, DPYSL4, DTX1, DUSP1, DUSP10, DUSP14, DUSP2, DUSP4, DUSP5, DUSP6, DUSP9, DYRK2, E2F1, E2F3, E4F1, ECT2, EDRF1, EEF2K, EGF, EGFL6, EGFR, EGLN1, EIF2AK1, EIF4E, ELK1, ELK3, ELP1, ELP2, ENPP2, EP300, EP400, EPHA1, EPHA10, EPHA2, EPHA3, EPHA4, EPHA5, EPHA6, EPHA7, EPHA8, EPHB1, EPHB2, EPHB3, EPHB4, EPHB6, EPO, ERBB2, ERBB3, ERBB4, ERC1, ERCC2, ERCC3, ERCC4, ERCC5, ERCC6, EREG, ERG, ERGIC3, ERN1, ERN2, ERRFI1, ESR1, ESR2, ETS1, ETS2, ETV1, ETV4, ETV5, ETV6, EVC2, EWSR1, EXOC2, EXOC4, EXT1, EXT2, EZH2, F2RL2, FADD, FANCA, FANCB, FANCC, FANCD2, FANCE, FANCF, FANCG, FANCL, FANCM, FAS, FASLG, FASN, FBXL6, FBXO10, FBXO32, FBXW7, FCGR3A, FEN1, FER, FES, FGF10, FGF19, FGF2, FGF3, FGF4, FGFR1, FGFR2, FGFR3, FGFR4, FH, FHIT, FKTN, FLI1, FLNB, FLT1, FLT3, FLT4, FN1, FOS, FOSL1, FOXL2, FOXM1, FOXO1, FOXO3, FOXP3, FOXP4, FPR3, FRMD7, FSCB, FSCN1, FURIN, FUT4, FYN, FZD10, G3BP2, GAB1, GAB2, GAB3, GABARAPL1, GABPA, GADD45G, GATA1, GEN1, GLI1, GLI3, GLP1R, GLS, GNA11, GNAQ, GNAS, GOLIM4, GPC5, GPR84, GRB10, GRB2, GRIN2A, GRK5, GRM1, GRM3, GRM5, GRM6, GRM7, GRM8, GSE1, GSK3A, GSK3B, GSPT1, GSTP1, GSTT1, GSX2, GTPBP4, GUCY1A2, GUCY2F, HAPLN1, HCAR1, HCCS, HCRTR2, HDAC1, HDAC2, HDAC4, HDAC9, HDLBP, HECW1, HECW2, HERC1, HERC3, HERC6, HES1, HES4, HES5, HES6, HES7, HEY1, HEY2, HEYL, HGF, HIF1A, HIP1, HIPK2, HLA-A, HMGA1, HMGA2, HNF1A, HOXA3, HOXA9, HOXD13, HRAS, HRK, HSD11B1, HSD17B2, HSF1, HSP90AA1, HSP90AB1, HSPA2, HUS1, ID1, IDH1, IDH2, IGF1, IGF1R, IGF2, IGF2R, IGFBP1, IGFBP2, IGFBP3, IGFBP4, IGFBP5, IGFBP6, IGFBP7, IGFBPL1, IKBIP, IKBKB, IKBKE, IKBKG, IKZF1, IKZF3, IL12A, IL12B, IL1B, IL21R, ILF3, ILK, ING4, INHBA, INPP4A, INPP4B, INPP5A, INPPL1, INSR, INSRR, IQGAP1, IRAK2, IRAK3, IRAK4, IRF4, IRS1, IRS2, IRS4, ITCH, ITGA10, ITGA9, ITGAL, ITGAV, ITGB2, ITGB3, ITGB4, ITK, ITPA, ITPR1, ITPR2, ITPR3, ITSN2, JAG1, JAG2, JAK1, JAK2, JAK3, JUN, JUNB, KAT2B, KAT6B, KCNH8, KDM1A, KDM4C, KDM5A, KDM5C, KDM6A, KDR, KEAP1, KIF16B, KISS1, KIT, KLF6, KMT2A, KMT2C, KNL1, KNTC1, KRAS, KSR1, KSR2, KTN1, LAMC1, LAMP1, LARGE1, LATS1, LATS2, LCK, LCP1, LDHA, LDHB, LEF1, LGALS7, LGR5, LHCGR, LIG3, LIG4, LMO2, LRP1, LRP1B, LRP5, LRP6, LRRC10, LRRC7, LRRK2, LRRN3, LTA, LTBP1, LTBR, LTF, LTK, LTO1, LYN, MACF1, MAG, MAGI1, MAGI2, MAGI3, MAMDC4, MAN1B1, MAP1LC3A, MAP1LC3B, MAP1LC3C, MAP2K1, MAP2K2, MAP2K4, MAP2K6, MAP2K7, MAP3K1, MAP3K11, MAP3K14, MAP3K2, MAP3K5, MAP3K6, MAP3K8, MAP3K9, MAP4K4, MAPK1, MAPK10, MAPK13, MAPK3, MAPK7, MAPK8, MAPK8IP2, MAPK8IP3, MAPK9, MAPKAP1, MAPT, MARK1, MARK4, MAS1, MAS1L, MAST4, MCHR2, MCL1, MCM3AP, MCPH1, MDC1, MDK, MDM2, MDM4, MECOM, MEF2C, MELK, MEN1, MERTK, MET, MEX3B, MGA, MGMT, MICAL1, MINK1, MITF, MKNK1, MKNK2, MKRN3, MLH1, MLH3, MLLT6, MMP16, MMP2, MMP8, MMP9, MN1, MOS, MPL, MRE11, MS4A1, MSH2, MSH3, MSH4, MSH6, MSN, MST1R, MTHFR, MTM1, MTMR3, MTOR, MUC1, MUC16, MUC4, MUTYH, MYB, MYBL1, MYBL2, MYC, MYCL, MYCN, MYD88, MYEOV, MYH1, MYH11, MYH9, MYLK2, MYO1B, N4BP2, NBN, NCAM1, NCDN, NCK1, NCK2, NCOA2, NCOA7, NEDD4L, NEIL3, NEK10, NEK11, NEK2, NEK7, NEK8, NEK9, NF1, NF2, NFATC3, NFKB1, NFKB2, NFKBIB, NFKBID, NFKBIE, NFKBIZ, NGFR, NIN, NIPBL, NKD2, NKX2-1, NLE1, NLK, NLRP1, NLRP3, NLRP5, NLRP8, NMUR2, NOS1, NOS2, NOTCH1, NOTCH2, NOTCH3, NOTCH4, NPM1, NPY2R, NPY5R, NQO1, NR0B1, NRARP, NRAS, NRBP1, NRG2, NRK, NRP2, NSD2, NTRK1, NTRK2, NTRK3, NUAK1, NUAK2, NUMB, NUMBL, NUP153, NUP214, NUP98, OBSCN, OR8G1, ORAI1, ORM1, P2RY10, P2RY8, PAG1, PAK1, PAK3, PAK4, PAK5, PAK6, PALB2, PARP1, PARP14, PARP2, PARP4, PAX3, PAX5, PAX6, PAX7, PAXIP1, PCDHB2, PCGF2, PCM1, PCNA, PDCD4, PDGFA, PDGFB, PDGFRA, PDGFRB, PDGFRL, PDIA4, PDK1, PDK3, PDPK1, PDZRN4, PEA15, PER1, PERP, PES1, PFKFB1, PFKFB2, PFKFB3, PFKFB4, PGR, PHB1, PHF14, PHF20, PHLPP1, PHLPP2, PHOX2B, PIAS1, PIK3C2A, PIK3C2B, PIK3C2G, PIK3C3, PIK3CA, PIK3CB, PIK3CD, PIK3CG, PIK3R1, PIK3R2, PIK3R3, PIM1, PIM2, PKHD1, PKM, PKMYT1, PKN3, PLA2G4A, PLAG1, PLAGL1, PLAT, PLAU, PLCB1, PLCB4, PLCG1, PLCG2, PLCH1, PLD1, PLD2, PLXNB3, PMAIP1, PML, PMS2, POLE, POLL, POLM, POLN, POLQ, POU1F1, PPARA, PPARG, PPARGC1A, PPM1D, PPM1H, PPM1L, PPP1CC, PPP1R3A, PPP2R1A, PPP2R2B, PPP2R3A, PRDM16, PRDM5, PREX1, PREX2, PRKAA1, PRKAA2, PRKAB1, PRKAB2, PRKACA, PRKACB, PRKACG, PRKAG1, PRKAG2, PRKAG3, PRKAR1A, PRKCA, PRKCD, PRKCE, PRKCG, PRKCH, PRKCI, PRKCZ, PRKD1, PRKD2, PRKDC, PRKN, PRRC2C, PSEN1, PSEN2, PTCH1, PTCH2, PTEN, PTGFR, PTGS2, PTK2, PTK2B, PTP4A3, PTPN1, PTPN11, PTPN12, PTPN13, PTPN14, PTPN21, PTPN22, PTPN3, PTPN5, PTPN6, PTPN9, PTPRC, PTPRD, PTPRF, PTPRG, PTPRJ, PTPRS, PTPRT, PTPRU, PXN, PYGO2, RAC1, RAD18, RAD21, RAD50, RAD51, RAD51C, RAD54B, RAF1, RALA, RALB, RALGAPA1, RAP1A, RAP1GDS1, RAPGEF2, RAPH1, RARA, RASA1, RASA2, RASA3, RASGRF1, RASGRF2, RASGRP1, RASSF1, RB1, RB1CC1, RBBP4, RBL1, RBL2, RBP2, RBPJ, RECQL4, REG4, REL, RELA, RELB, RET, REV1, REV3L, RFC1, RFC4, RFC5, RFX2, RGL1, RGL2, RHEB, RHOBTB2, RICTOR, RIF1, RING1, RIPK1, RIPK4, RNF123, RNF213, ROBO1, ROBO2, ROCK1, ROCK2, ROR1, ROR2, ROS1, RPL10, RPL36A, RPS6, RPS6KA1, RPS6KA2, RPS6KA3, RPS6KA4, RPS6KA5, RPS6KA6, RPS6KB1, RPS6KB2, RPTOR, RRAS2, RRM2B, RSKR, RUNX1, RUNX1T1, RYK, SDHB, SDHC, SDHD, SENP6, SERPINB5, SESN2, SETD2, SFN, SFRP1, SFRP2, SGK1, SGK2, SGK3, SH3GLB1, SHC1, SIK1, SIRT1, SIRT6, SIX4, SKP2, SLC17A5, SLC19A1, SLC22A2, SLC2A1, SLC2A3, SLC2A4, SLC4A4, SLC6A18, SLC6A2, SLCO1B3, SLF1, SMAD2, SMAD3, SMAD4, SMAD7, SMARCA4, SMARCB1, SMC6, SMG1, SMO, SMYD2, SNAI1, SNAI2, SNAI3, SNX13, SOCS1, SOD2, SORL1, SOS1, SOS2, SOX10, SOX11, SOX2, SPEG, SPEN, SPO11, SPOP, SPRED1, SPRY1, SPRY2, SPTAN1, SRC, SRF, SRPK2, SRSF6, STAT1, STAT3, STAT4, STAT5A, STAT5B, STIL, STIM1, STK11, STK32B, STK32C, STK33, STK36, STKLD1, STMN1, STMN3, STON2, STYK1, SUFU, SULT1A1, SUZ12, SYK, SYNE1, SYNE2, SZRD1, TAB3, TACR3, TAF15, TAF1L, TAL1, TANK, TBCK, TBK1, TBKBP1, TBX22, TCF12, TCF3, TCF4, TCF7L2, TDG, TEC, TECTA, TEK, TENM1, TENT5A, TERT, TET2, TEX14, TFDP1, TFE3, TFEB, TGFB1, TGFB2, TGFB3, TGFBR1, TGFBR2, THBS1, THEM4, THRAP3, TIAM1, TICAM1, TICAM2, TK1, TLE4, TLN1, TLR2, TLR3, TLR4, TLR7, TMEFF2, TMEM132B, TMEM161A, TMPRSS2, TMPRSS6, TNF, TNFAIP3, TNFRSF10A, TNFRSF10B, TNFRSF11A, TNFRSF1A, TNFRSF8, TNFSF11, TNK2, TNKS, TNKS2, TNNI3K, TNPO1, TNPO3, TOP1, TOP2A, TOP2B, TOPBP1, TP53, TP53AIP1, TP53BP1, TP63, TP73, TPD52, TPMT, TPO, TRADD, TRAF1, TRAF2, TRAF3, TRAF4, TRAF5, TRAF6, TRAF7, TRIB3, TRIM24, TRIM28, TRIM33, TRIM36, TRIM37, TRIM47, TRIO, TRIP11, TRRAP, TSC1, TSC2, TSHR, TSPAN31, TTBK2, TTK, TTN, TUBD1, TWF2, TWIST1, TYK2, UBA1, UBASH3B, UBP1, UBR4, UBR5, UGT1A1, ULK1, ULK2, ULK3, UMPS, UNC79, UPP1, USP24, USP28, USP33, USP34, USP42, USP43, USP5, USP54, USP6NL, USP7, USP8, USP9X, UVRAG, VAV1, VEGFA, VEGFC, VEGFD, VEPH1, VHL, VPS13B, VRTN, WEE1, WHR1, WIF1, WNK1, WNK2, WNK4, WNT1, WNT10B, WNT2, WNT2B, WNT4, WNT9B, WRN, WSB1, WT1, WWP2, XBP1, XIAP, XPA, XPC, XRCC1, XRCC2, XRCC3, XRCC5, XRCC6, YBX3, YWHAQ, ZAP70, ZBTB16, ZC3H12B, ZEB1, ZEB2, ZMYM2, ZMYM4, ZNF148, ZNF217, ZNF384, ZNF442, ZNF831

Column: 41598_2017_10432_MOESM2_ESM.xlsx-Supp_Table_8-Gene_symbol
Caption: A comprehensive view of the germline variation associated with cancer risk**1**  Supplementary Tables 2–11
Genes (30): ALK, BMPR1A, CDC73, CDKN2A, CEBPA, CHEK2, EP300, ERCC5, EXT1, FANCA, FGFR2, FGFR3, GATA3, GNA11, H3-3A, KRAS, MET, MYC, NF2, NKX2-1, NOTCH2, PIK3R1, PMS2, PTEN, RET, RUNX1, SMARCB1, STK11, SUFU, TSHR

Column: 41598_2017_10432_MOESM2_ESM.xlsx-Supp_Table_9-Gene_name
Caption: A comprehensive view of the germline variation associated with cancer risk**1**  Supplementary Tables 2–11
Genes (5): ATM, BRCA1, MLH1, STK11, TP53

Column: 41598_2017_10432_MOESM2_ESM.xlsx-Supp_Table_11-Gene_name
Caption: A comprehensive view of the germline variation associated with cancer risk**1**  Supplementary Tables 2–11
Genes (179): ABCA5, ABHD17A, ACAN, ADAM20, ADAMTS2, ANAPC1, ANKRD12, ANKRD18B, ATM, ATP5MF, ATP8A2, BACH1, BCAP29, BDP1, BRAF, CACNA1E, CASD1, CASR, CDK11A, CFH, CHL1, CLDN17, CLEC18B, CLEC18C, CMYA5, COL6A3, CSPG4, CUBN, CYP4F2, DCP1B, DDX11, EGR1, EIF2S2, ELAVL1, ETV5, FAM114A1, FAM135B, FAM20B, FAM234A, FAM47C, FAM91A1, FMNL3, FOXD4L1, FOXN2, FOXP1, FRG1, GALNT13, GAN, GFPT2, GGT1, GTF2B, GYPB, HKDC1, HRNR, IBA57, IGFBP1, IL32, INTS6, IRF8, ITGAD, KAT6B, KCNA10, KCNJ12, KDM5A, KRAS, KRTAP9-2, KRTAP9-9, LENG8, LGALS9B, LILRA3, LILRB1, LTN1, MDN1, MFGE8, MID1, MID2, MIS18BP1, MRC2, MUC12, MUC16, MUC2, MUC21, MUC6, MUC7, MYH4, MYPN, NALCN, NAT10, NDUFS1, NDUFV2, NF1, NKD1, NLN, NOTCH2, NPEPPS, NRXN3, NUP50, ODAD2, OR10G9, OR2L13, OR2L3, OR2L8, OR2T5, OR4C15, P2RY2, PABPC3, PALS1, PAPPA, PCDH11X, PCDH12, PEX12, PEX5L, PHACTR4, PIK3CA, POLE, PPP1R12B, PPP1R9A, PRAMEF2, PRB1, PRIM2, PRKCQ, PRL, PROS1, PTEN, PTPN13, PTPN14, PUS7, RBBP6, RC3H1, RFPL3, RGPD4, RIGI, RNF17, ROCK1, RP2, RSPH6A, SHQ1, SLFN5, SMAP1, SMC5, SMG8, SORCS1, SUPT16H, SUSD2, SVIL, TAS2R50, TCEAL9, TMEM14B, TNFRSF21, TPRX1, TPSD1, TPTE2, TRIM59, TRRAP, TSPYL1, TTC21A, TUBA3D, TUBA3E, UBR1, UGT2B11, USP32, USP6NL, WASHC2C, WDR93, WWP1, XIRP2, XPC, XPO1, ZBTB41, ZFAND1, ZFP90, ZNF431, ZNF470, ZNF569, ZNF625, ZNF655, ZNF789, ZNG1A, ZSCAN5A
